Gene lists read by software from the paper's tables and supplementary files (Rummagene). Names were converted to human gene symbols, whatever the organism studied; row order is not kept.

Genes (259): TNXB, KPNA4, CTSS, TRIM26, PSMB9, NLRP3, TRIM39-RPP21, LY6G5B, TNFSF15, ACBD4, ZC3H3, PPP5C, HLA-DRB1, LRRC25, UBA52, DDR1, HLA-F, PRRT1, KIFC1, WNT3, SKIC2, RAB3A, HLA-DOB, IL12RB1, PNMA8B, CCR5, ZBTB22, IFT80, IL24, SFTA2, TRIM15, CYP21A2, IRF5, PPP1R1B, LSM2, CCR1, ZNF124, C4B, PSMD3, YEATS4, QTMAN, CDSN, CERS2, MAPT, SMC4, BRD2, FEM1A, RING1, HLA-DMA, HLA-DQB2, MICB, SPPL2C, TNF, CLMB, TSBP1, APOM, NOTCH4, AIF1, HLA-G, SAPCD1, SLC25A23, CLIC1, GIMAP2, RIPK2, IL19, CFB, PSMB8, MPV17L2, HORMAD1, SLC44A4, XCR1, TCF19, DDX39B, TNC, ATF6B, MSH5, RNF5, PBX2, EHMT2, HSD17B8, ORMDL3, HLA-DRA, MUCL3, DXO, ABHD16A, LZTFL1, HSPA1B, FKBPL, FLOT1, ENSA, PNMT, LRRC37A, GPSM3, POLR1H, C2, NSF, HIF3A, PPP1R11, NOD2, OR2B11, BAK1, STARD3, ARL17A, GOLPH3L, AGER, FIGNL1, MCCD1, NBN, WDR46, LY6G5C, ZNF775, MUC22, ECM1, HEXIM1, HLA-B, TAPBP, CTSK, OSGIN2, ZBTB12, GSDMB, RPP21, ARL17B, ARHGAP27, BTNL2, GATAD1, HLA-DQA1, HLA-C, ADAMTSL4, CXCR6, STH, CCR2, GIMAP5, PRR3, HLA-DPA1, MOG, CASC3, LTA, ALS2CL, LTF, ZNF623, HLA-DQA2, DAXX, EVI5, C4A, BAG6, IFNGR1, LRRC37A2, PEX1, NAPRT, MLLT11, PPT2, MCL1, GRB7, PRRC2A, LRRC2, HLA-A, IQCN, FYCO1, POU5F1, VWA7, RNF39, MSL1, MED24, TRIM31, KRT24, SCHIP1, COX4I1, GPANK1, TICAM1, GIMAP8, HLA-DMB, CRIPTO, LYZ, HLA-DOA, NSMCE2, TRIM59, CCR3, MUC21, DDAH2, TRIM10, VARS1, NCR3, KANSL1, TMEM176A, HLA-DPB1, GIMAP7, GIMAP4, CCHCR1, ATP6V1G2, LST1, IER3, NKD1, GSDMA, RBM48, IKZF1, GIMAP1, SPATA32, TUBB, CCRL2, PSORS1C2, ANXA9, VARS2, HLA-E, GOSR2, IFI30, CEBPB, PGAP3, HSPA1L, MICA, GFI1, ARNT, PSORS1C1, NEU1, CALB1, TMEM176B, AOC1, NRM, ZFP57, PNMA8A, CCR9, GTF2H4, MAST3, HSPA1A, C6orf15, SLC25A41, NELFE, MDC1, ARL14, IKZF3, IL10, AGPAT1, LY6G6C, GIMAP6, CSNK2B, TAP1, C6orf47, BLID, MROH6, NFKBIL1, HLA-DRB5, NDUFAF2, ELL, TNFSF8, ZPBP2, SETDB1, MPIG6B, IL12A, COL11A2, LTB, HLA-DQB1, PTGIR, REX1BD, CRHR1, PLEKHM1, WHR1, GSDMD, GJC1, EGFL8, TNPO3
Column: 41598_2020_68976_MOESM1_ESM.xlsx-Supplementary_Table_6-Supplementary_Table_6_Prioritized_genes_from_oral_ulcers_GWAS_by_functional_mapping
Caption: general information of oral ulcers GWAS used in this study was given in Supplementary **Table 1**  Supplementary tables

Genes (263): RAB3A, PEX1, PBX2, NOD2, ELL, NDUFAF2, EHMT2, ZNF775, ZNF623, GIMAP5, SFTA2, CASC3, FEM1A, C6orf47, TMEM176B, NEU1, IRF5, MSH5, TNPO3, HLA-C, CCR3, TRIM26, TNXB, MCCD1, DDX39B, PTGIR, EGFL8, HLA-DRB1, IL19, LY6G5B, CFB, SPATA32, TNFSF15, HLA-DRA, TRIM10, GPSM3, ZPBP2, MPIG6B, MUC22, PNMT, LY6G5C, ARNT, WNT3, APOM, PSORS1C2, HLA-DPB1, SLC25A23, ACBD4, DDAH2, PSORS1C1, LTF, NFKBIL1, SETDB1, GATAD1, HLA-DMB, HLA-DPA1, ZBTB22, XCR1, MED24, IFT80, CRIPTO, AGER, IQCJ-SCHIP1, C6orf15, AGPAT1, BTNL2, HLA-F, HLA-DQB2, TICAM1, WDR46, SLC25A41, LRRC25, MOG, SKIC2, ARL14, NAPRT, GJC1, LTB, KANSL1, HLA-DMA, CERS2, HIF3A, CDSN, PNMA8B, MPV17L2, MAPT, GRB7, CCRL2, CSNK2B, NSMCE2, TNC, TMEM176A, HLA-A, SLC44A4, PSMD3, FIGNL1, CCHCR1, PPT2, ADAMTSL4, REX1BD, NRM, HLA-DRB5, CCR5, HLA-B, PSMB9, GIMAP2, TAP1, IL12A, HLA-DQA1, ATP6V1G2, KRT24, HLA-DQA2, SPPL2C, GIMAP1, LRRC37A, TNF, VARS1, GSDMD, C2, FYCO1, IL12RB1, LRRC2, ZBTB12, NBN, CALB1, AIF1, RNF39, NKD1, DDR1, AOC1, BRD2, NELFE, BLID, POLR1H, MLLT11, CLIC1, TUBB, SCHIP1, IER3, RING1, ZC3H3, IL24, GIMAP6, TRIM39-RPP21, PSMB8, RBM48, CXCR6, SAPCD1, CCR1, ANXA9, ABHD16A, GPANK1, WHR1, CTSS, TRIM31, HSD17B8, C4B, FKBPL, GOSR2, GSDMB, EVI5, PPP1R11, IFI30, PIK3R2, GFI1, IQCN, MDC1, ALS2CL, GIMAP7, IKZF3, ARL17A, STH, ZFP57, MCL1, ARHGAP27, TCF19, ECM1, MUC21, GIMAP8, BAG6, DAXX, TNFSF8, IFNGR1, LST1, TRIM59, HLA-G, MICA, HSPA1L, MAST3, LSM2, MICB, HLA-DQB1, MROH6, HORMAD1, QTMAN, CEBPB, CYP21A2, COL11A2, IKZF1, TAP2, PPP1R1B, HLA-DOA, ENSA, DXO, NSF, LY6G6C, SCNM1, UBA52, IL10, PPP5C, RIPK2, KIFC1, GSDMA, PRRT1, HEXIM1, PGAP3, PLEKHM1, ARL17B, KPNA4, TAPBP, CCR9, NCR3, LRRC37A2, POU5F1, LTA, OR2B11, HLA-DOB, COX4I1, BAK1, CRHR1, CCR2, ORMDL3, LYZ, C4A, NLRP3, HLA-E, PRR3, OSGIN2, SMC4, TSBP1, NOTCH4, MUCL3, TRIM15, MSL1, ATF6B, GOLPH3L, VWA7, PNMA8A, CTSK, VARS2, CLMB, YEATS4, RNF5, FLOT1, GIMAP4, LZTFL1, RPP21, HSPA1A, HSPA1B, ZNF124, STARD3, PRRC2A, GTF2H4
Column: 41598_2020_68976_MOESM1_ESM.xlsx-Supplementary_Table_6-Unnamed_1
Caption: general information of oral ulcers GWAS used in this study was given in Supplementary **Table 1**  Supplementary tables

Genes (264): LTB, PLEKHM1, PIK3R2, GRB7, NRM, HLA-DRB1, EHMT2, SPPL2C, IL12A, BAG6, FEM1A, MED24, EGFL8, BLID, PRRC2A, TNC, TRIM26, CCR3, MPIG6B, LY6G5C, GPANK1, MICA, TMEM176A, HLA-DRA, EVI5, PPP5C, CCRL2, SLC25A41, GJC1, CERS2, ZBTB22, FNDC3A, COL11A2, MUCL3, CCR1, MICB, PSMB8, PRR3, GIMAP7, ECM1, CEBPB, SLC25A23, DXO, ARL17B, ZPBP2, RBM48, HLA-DPA1, PSMB9, IQCN, HLA-G, NLRP3, NOD2, TRIM59, ARHGAP27, ZBTB12, SPATA32, HIF3A, C6orf15, HSPA1B, TNF, LTA, TSBP1, DAXX, TAP1, MAST3, SETDB1, ARNT, HLA-DPB1, ZNF623, IER3, ENSA, IFNGR1, LZTFL1, CTSK, HSPA1A, SKIC2, LYZ, KRT24, GATAD1, CRHR1, APOM, ANXA9, IKZF3, HSPA1L, C4A, CYP21A2, WDR46, DDAH2, SFTA2, PNMT, NCR3, OSGIN2, NFKBIL1, TNXB, HORMAD1, IL10, NELFE, CCR9, GIMAP2, IKZF1, MUC21, GIMAP4, GOLPH3L, LSM2, KIFC1, GPSM3, SCHIP1, ADAMTSL4, HLA-E, PSORS1C2, REX1BD, SAPCD1, SLC44A4, MUC22, HLA-A, COX4I1, UBA52, HLA-DMA, TUBB, AOC1, AGPAT1, PPT2, IFT80, STH, TAPBP, ABHD16A, RIPK2, LY6G5B, QTMAN, LTF, HSD17B8, CDSN, TRIM10, HLA-DQA1, ORMDL3, FLOT1, MDC1, ZNF775, TNFSF15, DDR1, LRRC37A, ARL14, NBN, MLLT11, TRIM31, AGER, XCR1, CCHCR1, YEATS4, CCR2, GIMAP8, MPV17L2, RPP21, CXCR6, NAPRT, GIMAP5, AIF1, KPNA4, POLR1H, NEU1, BRD2, NKD1, ZNF124, LST1, GTF2H4, RNF5, ACBD4, RING1, C2, PPP1R1B, IFI30, NSF, IRF5, GFI1, SCNM1, TNPO3, WHR1, HLA-DMB, CALB1, PSORS1C1, TNFSF8, MOG, VARS2, CLMB, MCCD1, LRRC2, GOSR2, PRRT1, PSMD3, ATP6V1G2, HLA-C, NDUFAF2, HLA-F, GSDMD, HLA-DQB1, PBX2, HLA-DOB, LRRC37A2, HLA-B, PNMA8A, LRRC25, PNMA8B, ZC3H3, GSDMA, MSH5, TAP2, CLIC1, IL19, FYCO1, PGAP3, HLA-DQA2, TRIM39-RPP21, IL24, CCR5, SMC4, RAB3A, ELL, CASC3, RNF39, GSDMB, TCF19, PEX1, TMEM176B, NOTCH4, MCL1, HLA-DQB2, KANSL1, CRIPTO, PPP1R11, VARS1, IL12RB1, IQCJ-SCHIP1, DDX39B, C4B, GIMAP1, NSMCE2, BTNL2, STARD3, HLA-DRB5, VWA7, OR2B11, PTGIR, BAK1, FIGNL1, CSNK2B, CFB, CTSS, FKBPL, TRIM15, HEXIM1, MAPT, ZFP57, ARL17A, POU5F1, LY6G6C, HLA-DOA, ATF6B, ALS2CL, C6orf47, GIMAP6, MSL1, MROH6, WNT3, TICAM1
Column: 41598_2020_68976_MOESM1_ESM.xlsx-Supplementary_Table_6-Unnamed_8
Caption: general information of oral ulcers GWAS used in this study was given in Supplementary **Table 1**  Supplementary tables

Genes (259): IRF5, RIPK2, SETDB1, ARL17A, ATF6B, IER3, HLA-DOB, C4B, ARL14, ELL, HSD17B8, NAPRT, GIMAP7, FLOT1, ZPBP2, LSM2, SKIC2, SAPCD1, GTF2H4, PNMA8B, SFTA2, IL10, IL12A, VARS2, CEBPB, MLLT11, MDC1, IFT80, GPANK1, LZTFL1, NSMCE2, AOC1, TMEM176B, HLA-F, OSGIN2, ZBTB22, HORMAD1, HLA-DQA2, MICB, HLA-E, PSMD3, SCHIP1, STH, LY6G5C, MSH5, MAPT, LST1, LYZ, ZNF124, MPIG6B, GIMAP2, IFI30, PLEKHM1, POLR1H, NKD1, GIMAP5, PPT2, PSMB8, HLA-DRA, CDSN, NOD2, MOG, RAB3A, WNT3, SLC25A41, RING1, DDX39B, GATAD1, QTMAN, CCR5, UBA52, GSDMD, HLA-DQB1, NEU1, MUC22, ARHGAP27, TRIM15, C4A, TRIM59, DAXX, ZNF775, MROH6, BAG6, COX4I1, IQCN, CTSK, MUC21, CALB1, TRIM10, ADAMTSL4, NLRP3, NSF, TNC, GSDMA, PSORS1C2, MPV17L2, LTF, PTGIR, FKBPL, TNPO3, DDAH2, DDR1, CTSS, PSMB9, CCR2, PBX2, OR2B11, POU5F1, GOSR2, LRRC2, AGER, TNXB, FEM1A, C2, GIMAP6, CCR3, HSPA1A, TSBP1, ANXA9, HLA-C, ZNF623, HLA-DQA1, HLA-A, PNMA8A, CCRL2, KPNA4, VARS1, MAST3, AGPAT1, PPP1R1B, RPP21, PRRT1, HLA-DMA, NBN, LRRC37A2, NELFE, IL24, NOTCH4, BRD2, IKZF1, SLC25A23, PIK3R2, EHMT2, COL11A2, TCF19, LRRC37A, HLA-DPB1, TRIM31, HLA-DMB, PRR3, GRB7, IL12RB1, C6orf15, APOM, ORMDL3, PPP1R11, CLMB, TNF, DXO, ABHD16A, IL19, ENSA, EVI5, ECM1, TRIM26, CXCR6, ZBTB12, ZFP57, CCR9, HLA-DOA, NCR3, GIMAP4, KRT24, LY6G6C, CYP21A2, TMEM176A, MICA, GJC1, EGFL8, CCHCR1, ACBD4, SMC4, NDUFAF2, GPSM3, TUBB, WDR46, YEATS4, HLA-DQB2, WHR1, XCR1, HLA-B, RNF5, CLIC1, SPATA32, LTA, SLC44A4, GIMAP8, HLA-DPA1, FYCO1, CCR1, NRM, MCL1, AIF1, GFI1, KANSL1, BTNL2, IFNGR1, ARNT, HLA-G, HIF3A, PNMT, HLA-DRB1, BAK1, BLID, REX1BD, VWA7, CRIPTO, CRHR1, PPP5C, PRRC2A, GOLPH3L, TNFSF15, PGAP3, RNF39, ALS2CL, CERS2, MUCL3, MCCD1, TAP1, TICAM1, KIFC1, MED24, LY6G5B, MSL1, ATP6V1G2, ARL17B, PEX1, CSNK2B, HEXIM1, PSORS1C1, CFB, IKZF3, RBM48, HSPA1L, ZC3H3, C6orf47, CASC3, GIMAP1, HLA-DRB5, TAPBP, FIGNL1, HSPA1B, NFKBIL1, STARD3, SPPL2C, LRRC25, TNFSF8, GSDMB, LTB
Column: 41598_2020_68976_MOESM1_ESM.xlsx-Supplementary_Table_7-Supplementary_Table_7_Expression_values_of_prioritized_genes_in_30_tissues
Caption: general information of oral ulcers GWAS used in this study was given in Supplementary **Table 1**  Supplementary tables

Genes (260): RNF39, TMEM176B, PRRT1, CCR5, ATP6V1G2, AIF1, IL12A, CTSK, GIMAP2, VARS2, HLA-DRB1, CCR1, IQCN, LRRC37A2, ZPBP2, IFNGR1, CCRL2, ARL17B, BAG6, HSPA1B, TNC, NFKBIL1, HLA-E, NOTCH4, LTB, MICA, MROH6, EHMT2, UBA52, CERS2, IFT80, PPT2, ZNF623, TAPBP, ORMDL3, CCR2, HORMAD1, GIMAP6, GATAD1, QTMAN, ARNT, TCF19, SCNM1, XCR1, PSORS1C2, NKD1, GIMAP5, SKIC2, MOG, HLA-DMA, CTSS, LTA, TRIM10, CFB, C4B, PNMT, MCCD1, WHR1, MSH5, COX4I1, PBX2, MUC22, EGFL8, NBN, CXCR6, ECM1, HEXIM1, DXO, HLA-G, FEM1A, PSMB9, SAPCD1, RNF5, HLA-DPA1, IL12RB1, HIF3A, AGER, PEX1, IKZF1, HLA-DQB1, FLOT1, IL24, MDC1, ZNF775, FIGNL1, OSGIN2, MPIG6B, CRHR1, HLA-DRA, GRB7, ABHD16A, SMC4, TNF, CEBPB, ARL17A, GIMAP1, LY6G5C, SCHIP1, PSMD3, ADAMTSL4, TRIM31, STARD3, LRRC25, SLC44A4, POLR1H, ELL, C2, SLC25A23, LTF, RING1, HLA-C, RPP21, TNXB, CRIPTO, POU5F1, APOM, PGAP3, CYP21A2, ARL14, C6orf15, OR2B11, TNPO3, TICAM1, YEATS4, PLEKHM1, PRRC2A, TAP1, TSBP1, HSPA1A, ZBTB22, GTF2H4, ENSA, TRIM26, IL10, HLA-DQA2, PNMA8B, SFTA2, BLID, CSNK2B, IER3, BAK1, WNT3, C4A, SETDB1, HLA-DRB5, LY6G5B, ANXA9, GIMAP8, DDR1, AOC1, ZBTB12, CALB1, NCR3, MAPT, DDAH2, CCHCR1, LZTFL1, KRT24, VWA7, PIK3R2, IL19, GPSM3, ZC3H3, NDUFAF2, PTGIR, NOD2, LRRC37A, CCR3, C6orf47, SLC25A41, GIMAP4, HLA-DMB, PPP1R11, LSM2, ZFP57, PNMA8A, HSPA1L, LYZ, TUBB, GSDMD, MED24, KANSL1, HLA-DPB1, BTNL2, NSF, MSL1, RIPK2, RAB3A, HLA-DQA1, CDSN, GJC1, COL11A2, MLLT11, CLMB, NLRP3, VARS1, ACBD4, BRD2, GSDMA, STH, TNFSF8, HLA-A, ATF6B, HLA-DOB, PRR3, MCL1, LY6G6C, ZNF124, GFI1, PSORS1C1, AGPAT1, MAST3, NAPRT, FYCO1, GSDMB, PSMB8, NSMCE2, GOSR2, TMEM176A, RBM48, SPATA32, TRIM15, PPP5C, KPNA4, SPPL2C, TNFSF15, REX1BD, MUCL3, IFI30, PPP1R1B, HLA-DQB2, GOLPH3L, DAXX, FKBPL, NELFE, KIFC1, CLIC1, ARHGAP27, HLA-DOA, GPANK1, MPV17L2, GIMAP7, CASC3, IRF5, MICB, HLA-F, NEU1, CCR9, DDX39B, HSD17B8, LST1, ALS2CL, EVI5, HLA-B, IKZF3, NRM, LRRC2, TRIM59, MUC21, WDR46
Column: 41598_2020_68976_MOESM1_ESM.xlsx-Supplementary_Table_7-Unnamed_1
Caption: general information of oral ulcers GWAS used in this study was given in Supplementary **Table 1**  Supplementary tables

Paper: PMC7376057
